Paper: PMC12626421 (part 6 of 8)
Gene lists read by software from the paper's tables and supplementary files (Rummagene). Names were converted to human gene symbols, whatever the organism studied; row order is not kept.

Column: elife-107718-supp1.xlsx-Cl_5_0-symbol
Genes (1735): MCM5 SETD2 PTRH2 RYK ETFB DNAH6 MYEF2 ADAM23 HNRNPD MSH4 RPL29 EPB41 LSM14A RBM8A ALDH6A1 ZBED8 RPS13 OXCT1 DCP1A KIF15 PDCD4 PABPC4 NUDC SKI GTF3C5 TUBA1C TRIM9 PBRM1 SAXO1 CAMSAP2 C1QTNF3 RAB2A ABHD8 CALML3 DTNA SLMAP RPS10 NCOA5 IDH2 YPEL5 NCLN DNAJC1 TBC1D31 PIBF1 CCDC39 VWA3A BSDC1 XBP1 CCT2 ATP10B ETF1 CCNG2 CLCA4 ILKAP SMARCB1 A2ML1 TEX2 MAGOHB MYL1 GNA13 PUM2 ZRSR2 VAMP1 ST13 RBM25 NWD2 VPS4A SSR3 TMPRSS9 RPS4Y1 CCNY CFAP161 COL11A1 EFCAB5 CYFIP2 CCT6A RRS1 RPS7 RAB11FIP3 GNB4 PICK1 PSD3 ABCA1 GPCPD1 ARHGAP21 PTPN4 NDUFB5 DPY30 RPL13A CD9 IFT140 API5 XRN1 SBF2 ARHGDIA STXBP2 HMG20A CHD9 IWS1 HSPA8 CLIC4 GRK6 TPGS1 DYM EPRS1 FLOT1 PRPF19 PLEKHM3 CLK2 HNRNPUL1 SEPTIN4 PRKCSH MINDY4 RPL8 EIF3C AHCY GPX4 AP3D1 CTNNBL1 SLC4A10 IQUB SLC6A5 KCNAB2 RPL35A CFAP45 ZDHHC2 DUS2 TOGARAM1 ADD1 CDC5L UGCG EIF3H STXBP5 PNN STIL TDRKH ATAD3B LEF1 GABARAP TMBIM1 MAPK10 TXLNA NALCN PSMD3 MYO15A ATP5MG DNAH7 LARP1 PRDX5 GNG7 CSNK1A1 COPS6 AFG3L2 POLH SAXO2 HNRNPF TEX9 RMND1 NDUFS1 FKBP8 UCHL3 SLC25A30 SPEN CORO1C GAPDH EFHC2 COA6 RSPH9 TOMM20 STRN FANK1 SLC2A3 UQCRQ MAP3K2 TRAF2 MAN2A1 SLC12A5 CYCS CCDC180 NME1 TPR PTBP1 COQ2 CEP290 RRM1 CASZ1 ANK2 UBE2G1 NEDD8 APP ZMPSTE24 PCDH1 UBAC1 EEF1B2 CHERP RASSF8 CHD4 GRIK2 NUP50 RPS6KB2 GPATCH4 THOC2 SLC16A12 COPA DDX1 DNAJA3 DYNLT2B FRYL CFAP157 DNAJC8 TM2D1 CDK18 CNBP STIP1 TRMT1L CDC50A UBL5 ARCN1 USP6NL TRPA1 SEPTIN11 DNM3 MED19 DCTN1 SYNJ1 TOP1 BTRC GRIA1 ABHD18 AP2A2 ZGPAT MBD3 CLK4 ACADVL KIF1B CASP7 DOHH ODAD4 CWC15 NOMO2 CNTN2 MTA3 PPM1A GPATCH1 USP7 RPL23A VWA3B NOTCH2 APAF1 WDR83OS OGT ADSL ALDH3B1 DTYMK PARP3 STK36 HECTD1 DMXL1 USP5 DHX58 ISCU MACO1 CDC42 ESD SNRPB ZNF346 CNTRL SPECC1L PFDN4 DOCK1 HPS5 NDUFA13 GHITM CRYL1 PHTF2 WDR70 RPS20 HMGB2 ZNF226 EIF1B CFAP276 MFN1 NME2 DNALI1 FAM227B RBM4 COL11A2 BCL2L1 CLPX CYB5A RIMS2 SMARCA1 SUPT5H DBI RPL28 ELAPOR2 NAP1L1 PPP3CA MORN5 PSMD14 SMARCD1 C2CD3 EIF3E DDX4 LIMS1 ITGB1 FOXJ2 NISCH CFAP54 TCP1 CEP112 TRA2B UBE2Z MLX DNAJC11 GLUL TSPOAP1 AK2 U2AF1 BKGD ENO1 ODC1 PFDN6 ATP2B3 KCNH7 LIN7B SNX27 INTS3 PCSK2 WWOX ZC2HC1A UBE2I RPS28 EIF3B ATP6V1C1 ERH MACF1 RPL39 MARCHF5 NCOR1 ADAM10 RAD23A DNLZ CERK RPL38 RPS16 XRCC5 DNAI1 CXorf58 XPA RTF1 FKBP4 CEP43 LRRC45 AK5 MORN3 DNAJA4 EML6 WDR46 NIPSNAP1 PI16 B3GLCT RHOA GSTM4 SDHA INPP5F RPS23 MT-ND4 QPRT HSBP1 RPL27 EPB41L2 RBM10 SAR1A CD151 UBE2G2 HYDIN CACTIN SEC61B MTSS2 SLC12A9 KIF1A SUGP1 H2AC1 CA13 LZTFL1 TAGLN3 ARFGEF2 RPL18A NOSTRIN RPSA FTSJ3 RPL7A YWHAE ARF5 RPLP0 LRRFIP2 SDHD DDOST SLC15A2 KPNA4 MORN1 FAT1 TKT CDV3 TTC6 CIMIP1 AP1M1 CYC1 RPS6KB1 CPE NDUFA8 RECQL5 RPS2 CADPS CTPS1 TRIP12 NUDCD1 EEF1G MAPRE1 RPN1 TSPAN17 PLAC8L1 CALM2 TSNAXIP1 POR ARMC6 MKS1 TPRG1 RPL27A PRKCA QDPR GLUD1 EIF4G3 ADCY9 SYAP1 NOP56 TEP1 TSPAN9 EIF3A INO80 DDX46 HSPA9 ZNF333 NRXN1 EGR1 SRPK3 IFT20 NUDCD3 ARMC2 WDR35 TXNDC9 WDR86 EXOC1 SARNP MVP FBN2 RPL5 RACK1 FNBP1L RMDN1 AFG1L SYP CDK11B RBSN UNC80 VAPA SCAP DNAAF4 TMPRSS2 DAGLB UBE2V1 MIB1 NOP10 RNF31 TPM3 CACNA1H TEKT4 DPYSL5 SECISBP2L CPPED1 PELI2 NSD2 DUSP10 DOT1L KIF27 CTR9 NAA20 TRAF4 LRRC59 TRAPPC8 ATIC CALR SRGAP1 GOT1 PACRG KIF17 SOX2 MFN2 RPL36 PHF7 DAXX TRAPPC11 CEP131 TMED10 DYNC2H1 SMARCC2 GNG12 ABCB4 TP63 GNAL AFDN GTPBP4 ASNSD1 FGFR4 TBC1D30 CFAP69 PLK1 CEP162 TPK1 FAF2 ATP11A NAA15 GRAMD1A CCDC112 ABCG2 YIF1B MRPS35 INSR GAS2L1 CCNL1 CFAP77 BIRC6 STK3 BTF3 SPAG17 EMC1 RILPL1 PTS LMO1 DAPK1 KAT2B NCAPH HM13 PSMA4 TUT7 NUP210 XIAP LOXHD1 EIF5B AGO2 SIDT1 SNX32 TMEM50B SRSF10 NUDT9 SMAD3 KDM3A SMARCA4 GTPBP1 CD63 DST RAP1B HEATR5B KIF5B GNAQ SUCLA2 CYTH1 IGFALS ATP2C1 SMG6 CLINT1 UQCRC1 PDIA3 PTK7 COTL1 MYO7A ADH5 TRPM2 RARS1 ASL BTBD10 TRAP1 RNF123 KIFAP3 DNAH10 SLC30A9 SNRPD2 RPS11 STK10 OMA1 ATP9B UTP14A DHX9 TECR REV1 CCDC146 YBX3 CCDC81 CFAP100 SLC38A11 DLG2 PPP4R3A RPS17 VPS13C SLC35E1 DDX3X SDF4 USP14 EIF4A3 RPL23 SRP72 OFD1 TTN UROS SF3A1 KDM5D PNPLA7 RBPMS RBM24 EPN2 CSK METAP2 CTSD PTPN23 RPL36A HPCAL1 SLC40A1 SF3B6 UNC50 ALKBH3 PRXL2C TSTD1 NAV2 DNAJA1 KDM2B ACAA2 GAR1 CSNK2B SSR1 HIP1 LRBA DRC2 CHRNA4 HMGB1 NDUFS4 ATP6V0C PRKCI KRTCAP2 DPP6 CLXN VWA5A NUDT18 RFC5 PROX1 PPP3R1 DHX8 COPS7B STOM TM9SF4 ITSN1 CATIP SDCBP PRDX2 FHIP1A CEP83 TTLL9 ENKD1 SNRNP200 HSPA4L RPL13 CNOT6 DGKQ RNF40 DAB2IP SPATA6 AP2S1 TLE3 FTCD PHKB YTHDF2 RAD50 EEF1A1 EXD2 FSCN1 VBP1 TIGD6 DDX21 CC2D2A LZIC CNOT1 WNK1 PPIB MRC2 THOC1 SRPRB FZD4 CDIP1 P2RX4 RPS12 SNRPC NUCB1 DIP2A DMD ACTB ZRANB2 PRKDC PIK3C3 LIN9 STIM1 PCK1 CACYBP CHORDC1 SF3B1 RUSF1 COPB2 DNAH1 LARP1B PITPNA MDN1 GCC1 ITGA5 PKD1L2 ARF1 ATP1A1 INTS6L CELF5 DRC11 CCNT2 DYNLT4 EIF5A ACTR2 FKBP15 VCP TNIK CLASRP CAPN9 CBX1 RNF217 FLOT2 INPP5A CCDC170 LCMT2 SYNE1 PRMT8 TRAF5 DNAH5 MNAT1 NUCLEOLIN NFAT5 MTHFD1 EFHC1 H2AC20 STT3A NDUFAF3 DENND5B CANX STXBP1 TPM1 LUC7L SMC1A CCNQ LENG8 EXOC3 NUP205 BRD3 EMC10 GLIPR1 OSBPL9 POLA1 MYCBP CAV1 TPT1 EMC2 HSPE1 PRKACA EWSR1 NEK8 TMEM14C SIK2 PKM SLC46A3 ANKRD44 SPTBN1 TENT5D MCM6 KHNYN TXNRD1 PARP2 GRIK3 STK38L ACADS RPS21 CHAC1 RPS15 MIMS1 SORT1 CHMP3 RBM18 TUBB4B SF3A3 RPLP2 UBE2D2 CRKL TEKT2 IFT57 ILK RAB39B PRKAR2A SOD2 ARPP19 TMED4 ARIH2 SEC11C RPL11 MPP2 NSF STOML3 CFAP20 PCSK1 RECQL MPDZ KLKB1 SRRT NAA40 ZNF207 SEC24C IFT172 GSK3B CAV3 MDH1 TAOK1 SELENOM RSBN1L SYK SDHB NME8 POLR2B SGSM1 ANAPC4 ACTN2 EIF2S3 TAOK2 SEPHS1 UBR4 ATP5PO RALGAPA1 CLIP1 RUVBL2 MSN ATP6V1E1 PPP1CA UFC1 HSP90B1 ATP5F1A RAB8A GYG2 TAF1 RPL7 TRAF6 SPCS2 FARS2 MARK2 SGTB PKD2 TRAM1 GART C11orf65 RPN2 NDRG1 NELL2 SYNGR2 KAT5 SF3B2 FKBP1B KIAA0513 KCNMA1 TIGD1 RPL17 SLC39A7 UPF3B EIF4E1B ACSL4 TRPC6 POLR2A CHL1 RBBP5 EDF1 MAP3K7 FAU PPFIA2 TARDBP USP2 FSIP1 CROCC SND1 RSPH4A PGBD3 LIN54 STK24 SMYD1 SNRNP70 SET HTR1A NVL CDK5R1 CFAP52 SNRPD3 NEK3 AAMDC DPP3 LONP1 PSMB4 ZFYVE26 UBA52 GPC4 EBF3 ENPP4 CETN1 RAD54L2 DRC1 OPLAH CLTA CACNA2D3 CKAP5 SUPT16H AP3B2 BAZ1B PPP2R1A IMPDH1 UBE2M POLR2K TENT4A MAT2A SPEF2 DDX6 PRPF8 PRELID3B RPS9 ATP8A1 CAPRIN1 CCDC66 EIF5 PIP4P2 WASL DYNLL1 H4C1 SIN3A ALDH2 WDFY3 NDUFS5 MSI2 POGK CAMK2D RAN ARFGAP2 CERS2 PIGT PA2G4 FRMD5 HEXB DNAAF9 SHANK3 LRWD1 PURA CNNM2 ARPC5L U2SURP ZRANB1 FAF1 PCDHB10 ABCC1 TSPAN11 COL4A1 GDI1 METTL14 DYNC1H1 RAPGEF4 MOV10L1 VMP1 CRHR1 TUB ANKRD17 HTT SYN2 OLA1 FMNL2 LRRC27 CAP1 SERP2 PSENEN LARS1 OGDHL RCC1 CFAP57 CCT7 ACTG1 ACE ENY2 FNDC3A UBE2N SCLT1 RPL18 GPC6 COPZ1 RAF1 PBX3 CPNE9 BAP1 ACTN1 RPL21 PAN3 PCDH11Y RIGI CCDC83 PSMD13 BRAP SRSF1 CCDC93 RAC2 PDIA5 BCL7A RSPH6A MTRFR RAB3C JADE1 RANBP10 MNS1 OSBP2 NFIX ELOVL3 IFT122 TIMCC DVL2 CCDC33 ATP10A ALG1 DAZAP1 CACNB1 CEP104 RNASEH1 HYPK ERLIN2 RBM22 RSPH1 PIM1 VPS28 NEMF ATP6V0B GNAS GOT2 TRPT1 CIMAP1A TRPM3 EIF4H NNT AK7 KIF26A LYPLA1 MRPS5 SPCS3 SSRP1 DGKB OTOF NDUFB8 MAN2C1 XIRP2 RPS19 KIF19 SYMPK LNX2 ZBBX RPL30 ONECUT1 TXNRD2 TRIP11 SKP1 CHMP5 CDK12 EPC1 COL5A2 CFAP184 PRPF38B CFAP65 PPEF1 BPTF VPS45 RTN1 PCDH9 TXN CCDC57 HELZ2 GANAB SARAF ANK3 FAT4 SELENOF SCN2A SCAPER TIPE1 AK1 HADHA ZNF878 TLE4 AQR ASH1L SDAD1 MAEA FLII CLSTN1 IPO7 SF3A2 EXO1 GTF2A2 HSPA5 SEPTIN7 DRC4 GK GFM1 RPL12 BBS2 TENM2 HCN1 DNAI2 SFI1 SART3 RALA SCO1 COL24A1 PPP2R2A PRXL2B HNRNPL FAM120B ZFAND5 CPSF3 STUM HELZ RAC1 CDKL1 PI4KA TTC21B DYNC1I1 ACADL HNRNPDL CFAP58 SLU7 TPD52L2 POLRMT KIF3A SAP18 COPS3 MROH1 PDE2A CCT5 PKN2 DNAH9 TOB2 LRRC47 GLIPR1L1 RPL22 SNTB1 TMEM129 HERPUD1 MT-ND2 PDCD11 SPAST EMC3 PLSCR1 GNAO1 RPS15A BANF1 ATP5F1B TRIO PSMC5 RPGRIP1L CEP89 KDELR2 NIPBL PRP4K PRSS12 VPS29 ZC3H12C LDB1 LRRCC1 YME1L1 L2HGDH NUBP2 CNOT7 ERC1 NPEPPS DLAT PRKAR1B AP1S2 CPNE2 CELF2 SLC30A2 CSDE1 RBX1 GLG1 CCT4 HSD17B10 POLG TTLL7 MRPS25 TBC1D13 ENPP6 CLSTN2 DCDC2 ATP5MC2 PPFIBP1 DRD5 CC2D1A CHMP2A U2AF2 ABCE1 GPD1 DIP2C MYL12B IFT74 MAP3K11 SRCAP NDUFA12 CCDC63 H3-3A APMAP PGRMC2 NCSTN AGAP1 HPGDS HTATIP2 MPPED1 SRGAP3 PFDN2 SFSWAP MARK3 PIGP KARS1 HSPG2 DDX5 APEH SMYD5 HERC2 HSP90AA1 DPYSL3 MRC1 COPS2 ROPN1L LRP2BP GPR107 CFAP43 CUL2 IPO5 DNAAF3 MAPK11 BMS1 SRPRA UBXN4 EXOSC7 SOAT1 PGLYRP2 IKBKE NAA10 COG5 PTPRN2 SYDE2 COPB1 LRP4 CEP135 DNAJC25 MIEN1 YWHAZ MAU2 DNAJC7 VDAC1 MRPL12 RBBP6 DDX39B SCP2 DHX38 KDM6A PSMB7 DRC10 RPLP1 ME1 DDX17 UNG DOC2B HDAC2 EIF3M RPL24 MRPS16 BRF1 SNAP25 EFCAB6 SNRPF LPCAT1 GCC2 COQ5 SYT1 RBCK1 EIF3I UBR5 MMAB UBB E2F4 HMCN1 ERBB4 PRDX3 RAB5A HSF1 MAP3K4 CHD2 FYN UBE2L3 MDH2 PRPF6 CUL1 LIN37 KMT2C ENKUR WDR49 STRIP1 TEKT1 RABGAP1L RPL19 CLPTM1 CUX1 PGD APBA1 ZDHHC3 TEKT3 TIA1 RIC1 GLRA2 SLC60A1 HDLBP PHB1 TSGA10 PKD2L1 CFAP210 SEL1L3 CREB3L1 XRRA1 MAP4K5 MYO6 KHSRP MYCBP2 TMEM107 MT-CO2 ZNRD2 DPYSL2 FTH1 NPR1 GTF2B FAM135A SCAMP1 SYT14 IFT56 EIF3K ACTR3 KIF6 C22orf23 EIF1AX SSR2 PSMD1 FKBP2 UBL3 TMEM184C CTTN MFAP1 SF3B3 HUWE1 VPS35 DSCAM SDSL RPS3 LETM1 SELENOT P4HB PCDH11X LSM1 GRPEL1 UQCRFS1 C1orf50 RIBC2 RPL31 AGBL2 MYL9 RBM39 CFAP44 RIIAD1 DOCK9 SART1 RUNDC1 MORF4L1 TBCA TH PRMT1 SPAG16 CCDC40 METTL25 CFL1 SPMIP5 XRN2 MGST3 PIWIL1 BUD31 RAB11A DYRK1A PPIL6 MADD NPHP1 TMED7 RSPH3 SRSF6 UBA1 LASP1 SPAG1 IPMK CFAP206 PCCA RPL26 EIF5AL1 EPS15L1 NUB1 MYO1E ASIC5 CHMP4A CAPN5 STK4 SPON1 PGM1 ACSS2 PNKP RAB7A RYR2 SUPT6H RPL3 DNA2 CCDC77 TRHDE IFT81 PCK2 ARL16 NSA2 ADA PARVB VDAC2 ATP6V1D ACAD9 PPP1R12B AP2M1 NDUFA9 AHCYL2 CFAP91 NEK7 NSD1 ASF1B SLC9B2 PPIG CCDC191 GLIPR2 CS MYH11 ATG3 RPS5 OSBPL2 RPL6 AKAP17A MAP3K3 GGT1 EIF3D KDM1B RPS14 ACSL3 CPNE8 LTN1 MT-CO1 FHAD1 PELO AP1G1 NACA FABP7 EML1 CHAT SYT11 NEO1 FERMT2 AGO3 CFAP107 IQCH DNAL4 SEC31A MRPS9 FGFR1OP2 SMARCA5 CNOT4 SCGN PGK1 CYLD RPS25 MBLAC1 PAK3 RAB1A SDHC CLUH SRSF4 ABCC2 PAK1 PLCB4 CISD2 AARS1 NARS1 FAM32A AGO1 TCHP CFAP126 DYNLT1 ZNFX1 PSMB1 DDX23 PHACTR4 BBS7 GATM LUC7L3 UNC5B PDS5B UBE2B KLC2 ATP6V1B2 LMF2 BBOF1 CAPZA2 SEC61G EIF4G2 RCN1 SELENOW MSI1 NAPEPLD CCDC88A AK9 RUVBL1 KIF3B SEC13 LRRC56 GABRB3 CDC37 RPL32 CLTC GRIN3A ELMO2 PAFAH1B1 CPOX C2orf81 DICER1 LEMD3 IFT80 OXA1L MEIG1 DRC7 TUSC3 TOP2A CAPN3 ECE2 SUZ12 ANKUB1 ACAT1 GCLM MYG1 MRAS CPNE5 KMT5A UCHL5 KRR1 NF1 CREBBP TSFM CBL LMNA DNAH3 LBR TUFM KCNH8 RPS8 RPS3A DNM1 EPB41L3 C10orf53 SPG7 TLN1 RPL9 CALU SETMAR EDC4 ARL8B PSMD12 COASY TUBA1A USP3 VPS37C RAB28 SMC4 DUSP14 LAMA1 CBR1 HSPD1 CCAR1 MORC2 TRAF3 PPP2CA ACSS3 GRIN1 CBFB MIF DNAAF1 SF1 CASK UQCC1 RSRC2 ARHGAP15 WAPL CBX3 RPL37A ZFR YBX2 TMEM222 SEL1L COX4I2 ARHGAP8 PSMD4 DYNC2I1 CELSR1 RASGRF1 ANKAR YTHDC1 TMEM258 SNX2 PPFIA1 RBBP7 KHDRBS2 SLC25A12 DYNLRB2 TRA2A ODAD3 MT-ND5 CFAP70 FABP3 RGS5 BEST2 DNAJC2 EIF3F PAPSS2 TPI1 MAP3K5 DLD UBR3 IVNS1ABP EIF4G1 EGFLAM CFAP53 MAPKBP1 TOMM40 FXR2 RIPOR2 LTA4H PRPF38A SF3B5 GFPT2 PLCE1 DYSF SPTLC1 CAPSL RCN2 NDUFB9 CSNK2A1 PTP4A3 NDUFV1 ZMYND11 SRP68 RSPH14 NKX2-4 GPI TOMM70 SPCS1 SPAG6 KDM1A MEIS2 MICOS10 COX5A SMARCAD1 BAK1 IAH1 BRD7 GCN1 CACNA2D2 AQP4 SSTR4 PYGM SUGT1 TTC38 CTNNB1 CCNK CHD6 CFAP298 NFX1 HK2 SPTAN1 GLRA3 UNC13B AGAP3 NTMT1 SMC3 HNRNPA2B1 DCC RAB4A DBNL DESI2 ZMYM2 ACTR10 DNAJC3 ATP6V1G2 MYL6B MYOF CDC42BPA PSMC4 NEK1 ASPSCR1 YIPF3 PCCB SNW1 DAD1 NCAPD2 ADARB2 MANF WDR81

Column: elife-107718-supp1.xlsx-Cl_5_1-symbol
Genes (1848): SNTB1 DAB2IP MARK2 TTC29 UBE2D2 ERLEC1 SYNJ1 PRKACA TSPAN9 CFAP157 TSFM MT-CO1 LASP1 TP53BP2 PPFIA1 BEST2 ILK CAPZA2 NUDT9 C10orf53 CCDC66 CIMAP1A MSH4 KIF27 DYNLT4 ACAT1 SLMAP ZNRD2 GSTM4 PAPSS2 NOTCH2 UBA1 PROX1 EIF4G2 SMARCA1 SUGT1 RBM39 RBM10 CCNQ BCL2L1 VPS37C UBQLN1 SNRPF SF3B3 OTOF FHL3 RGS5 PGM2 IFT57 RAPGEF4 DGKB EXD2 BRAP RPS8 MYL1 PGRMC2 CHFR DDX21 ULK2 CDK18 GMPS PDE2A AHI1 GEMIN5 TPD52L2 TTC5 NFAT5 TTBK1 CDK11B MRPS16 ATP1A1 DPYSL5 ENKD1 PDE4D RBM25 CWC15 PSMC4 CTNNBL1 GPC4 PCDH9 EPB41L3 TSTD1 MAN1B1 VDAC2 RPL23 CFAP58 DTNA LENG8 RCN2 TMEM138 TRAM1 SNX27 ABCB4 CNOT1 MYH11 RPS6KB2 CASK SQSTM1 NAA40 SLC39A7 SSNA1 UBR3 BPTF PARP3 FBXO8 EIF3H UBR4 DIP2A AP1S2 TMEM107 DYRK1A SLC9B2 FNDC3A PCSK1 PRPF18 CEPT1 CCDC63 PPEF1 SDHB TENT5D SLC46A3 DDX6 RAC1 PDS5B AFG1L MYL6B EIF5 NAA15 SNRPB ZNF346 LRRC59 ANKAR A2ML1 RPL18A TMED7 PCCA PTPN23 RNF150 RPL27 NUCB1 CPE MTRFR UBE2I NOP56 SEC11C HDLBP STRIP1 KRR1 GLUL FERMT2 PIK3C3 CBL NDUFA13 CCT4 ASH1L ABCD4 STOML3 CCNK RAF1 QPRT NUP210 IPO5 RSPH4A SYK ODC1 ISCU RIGI SPAST BTBD10 TRPM3 CHAC1 NDUFB5 MYG1 TH SCN2A EML1 DRC1 CDC42 HSPA5 FBXL2 EEF1A1 ATG3 GNB5 ZDHHC3 MDN1 ACTR10 ECE2 SIDT1 DNAJA1 PGLYRP2 MDH2 RBPMS BCHE H3-3A RASSF8 FGFR1OP2 CFAP210 DNAL1 DNAAF3 SYNE1 SKP1 MRPS25 CNP FZD4 PCDH11X SRSF10 OSBPL9 UNC50 RPL38 IQCH ARMC3 CLASRP DPY30 AGO3 SPAG1 AK1 APMAP EPS15L1 KHSRP CYB5A UBXN4 STT3A U2SURP WASL MSN TPT1 PLCB4 DHX9 DPYSL3 MAB21L1 UTP14A ADD1 ARFGAP2 GLRA2 E2F4 COPB1 CPNE8 PRDX3 NACA NSD1 GPR107 TMEM164 TPGS1 GRK6 PRPF8 RPS11 RPLP0 RTN1 UBE2L3 PRKCI DOT1L SPATA6 RPGRIP1L EXOC1 TKT PCDH1 TSPAN11 EIF3K FSCN1 ADGRL3 RANBP10 CSNK1D DPYSL2 SLC25A30 HCN1 UQCRQ MAPK1 FTCD TMEM184C CCDC39 EEF1G CFAP184 TENM2 NAP1L1 TIA1 NDUFB8 KIF2A SDF4 IFT20 SF3B1 MACO1 RPS5 CABCOCO1 PLCE1 CFAP70 ASF1B KIF5B RAB3C SNRNP200 OSCP1 FRYL CBR1 CDIP1 CALU PSMB1 HMGB1 SYNGR2 BAZ1B RPS17 OTUD5 NNT EML6 FLCN SRGAP1 CACNA1H PIGT COPA DNAJA4 CCDC180 STK36 PGBD3 PRKCA BRD7 BTF3 CCDC40 ABHD11 FBXW10 BRD3 NPHP1 DHX38 RAB39B VWA5A OXCT1 RECQL5 ZNF207 CYCS RPS10 EFCAB5 FAM13A TLE3 NDUFV1 CFAP206 KIF6 ETFB ZNF226 PKD2L1 CPPED1 TTC6 MARCHF5 PIGP UBE2Z IVNS1ABP RNASEH1 SND1 MARK3 EIF2S3 RPSA TARDBP RFC5 METTL25 EMC1 CDKL1 HMGB2 SET PLAC8L1 CRKL SLC16A12 C1orf50 KHDRBS2 GRIK2 PLEKHB2 NEK7 SMG6 MANF SRCAP SNX32 ARPP19 SCLT1 PFDN6 CISD2 ACADL GABRB3 HSPG2 IDH2 COL11A1 CETN3 SLC30A2 RAB1A PCK1 NAPEPLD TNFAIP8 NOMO2 ITGA5 TSPAN17 USP7 SUCLA2 BAP1 NUBP2 UNC80 EIF5B SRSF6 SPAG6 RAB7A TEX2 UBR2 CPT1A ACTG1 PPIB ACTN2 DOHH GNAQ EIF1AX SPTLC1 U2AF2 PNPLA7 SMAD3 NOP10 RIPOR2 TPI1 SF3A2 ARCN1 FHAD1 EIF5AL1 NDUFS1 LARS1 MLX MT-CO2 PFDN4 UQCRC1 BKGD DDOST NVL MYCBP SPEN STIP1 RPS4Y1 EPC1 OGDHL NPR2 RPS25 MIIP RAB11A GATM DUS2 RPS3 EIF3E TTLL7 SF3B2 PSMD4 NAA10 RPL24 ZNF878 DAGLB CCDC88A DNAI1 YPEL5 POLRMT CELF2 TMEM50B UCHL5 WASHC4 NUB1 STK10 DVL2 ACTN1 LRRC45 SLC35E1 MT-ND2 IFT140 ALDH6A1 LRRC71 HNRNPA2B1 CCDC170 SMARCB1 RPS19 KDM1A ROR1 SPEF2 AGAP3 ZMYM2 MRC1 PSMD12 RPL7A GPATCH4 KDM8 RHOA RPL39 YBX2 COPS7B SMC1A CDC42BPA GTPBP4 TBCA PCDH11Y RBBP6 PAN3 TOB2 H2AC1 SMC3 TRPT1 SGTB RABL2A EIPR1 MYO6 LBR DRC7 ATP5MG SPON1 MBD3 AGBL2 CNOT6 EMC3 GTPBP1 CTNNB1 BCL7A CFAP276 XRRA1 TPM1 RNF185 DPP6 CSNK2A1 MSI2 RPL19 LRWD1 YME1L1 RSPH14 MORF4L1 SELENOT HNRNPD VAMP1 DOCK7 CFAP61 ARF1 MFAP1 RPL36A DLAT TCP1 GNAL PELO SHANK3 CEP83 GTF3C5 DAD1 SSU72 TOMM40 ODAD3 ESD ZBBX FSIP1 DMXL1 LUC7L3 ADAM10 SPTAN1 TAGLN3 BBS7 RAD50 DBI AHCYL2 AGAP1 HERC2 SKI RIC1 TMEM222 CMPK1 STAM2 RPS9 TSNAXIP1 RNF40 COPZ1 RALGAPA1 TXLNA CTPS1 PPP3R1 NFX1 FARP2 GOLGA5 MAP3K7 TRMT1L PBX3 TRIP11 BBOF1 DNLZ DOCK1 NCOR1 C2CD3 RSPH6A CCNG2 RTF2 CSK RPS13 ZRSR2 CXorf58 PPP1R12B SART1 KDM3A CAPN9 MIMS1 SDAD1 UBE2B FAF2 CELF5 PTS RPS20 ONECUT1 ZFR SNX2 CCDC33 BRSK2 TUB POLR2A TMEM39A PRSS12 HSPA4L RSPH9 MVP FOXJ1 KAT2B RTF1 ATIC TUT7 GCN1 CACNB1 TXNRD1 SELENOW ZMPSTE24 PRMT8 UQCC1 CRYL1 GART ATP5F1B PSMD2 ACAA2 TLN1 MYCBPAP LRRC4B WDR70 PTRH2 SLU7 RUVBL1 MACF1 ABCG2 LCMT2 RUSF1 FGFR4 UBE2G1 HYDIN CETN1 SEPTIN4 KAT5 KIF19 SLC25A11 DNAH9 ENPP5 TSPOAP1 SDHD NDUFS4 ELMO2 EIF3F CCT5 MT-ND4 RPL18 LEMD3 ENPP4 PRELID3B SRSF1 KLC2 ITSN1 EIF4G1 MINDY4 SETMAR REV1 NALCN SUPT16H BMS1 TEKT4 KDM1B PTPN4 PIP4K2B WNK1 PBRM1 EPN2 NDUFA12 MAP3K11 ATP9B PSMB7 DAPK1 CCT7 IFT172 RPL29 CASP7 TAOK2 RPS15A SMYD1 NR6A1 RAB4A HNRNPUL1 DNAJC2 TRAPPC11 IRF2BPL NISCH GNAO1 HECTD1 YBX3 RPL12 TRPC6 ATAD3B SSRP1 ODAD2 API5 STK24 SCO1 EEF2K P2RX4 HMG20A NEK1 PPP2R1A SNRNP70 PHTF2 VWA3A CSNK1A1 ENO1 IWS1 GRIN1 MBLAC1 LRP4 RBBP7 GNB4 CAMK2D SEC24C IKBKE ARHGDIA ERP29 ME1 USP5 ANKRD28 CFAP45 NCLN HSPD1 ABHD18 MRC2 AK5 SNRPC EIF3C CIMIP1 STUM AGO2 EFHC1 EFHC2 CBX1 BTRC RAB2A HEATR5B ABCC2 MAT2A CPNE5 TM9SF3 CACNA2D3 GANAB ARHGAP21 AMMECR1L CFAP44 TXNRD2 CHMP4A TRA2A UCHL3 DNAH1 CYP3A4 MYO15A TNPO1 LAMA1 PFDN2 VPS13B SNAP25 SBF2 STRN EXOC3 MPPED1 NDUFS5 STK39 CSNK2B RPL22 DNAAF1 BBS5 UBR5 DRC2 NOSTRIN RASGRF1 OSBP2 CCT6A THOC1 SOAT1 NCAM1 KLKB1 EWSR1 UBE2J2 ITGB1 GPATCH1 RPS7 GPI DUSP10 CACYBP SLC6A5 PSMD1 BSDC1 CFAP65 DNAAF9 PITPNA CDK12 CDYL2 DNAJA3 XIRP2 FBN2 EIF4G3 DNAH7 PDCD10 COQ2 FABP7 MFN2 PGM1 SPCS1 SMARCD1 ACSS3 RPL23A PLEKHH2 MGST3 FAU ELAPOR2 TUBA1A DNAJC8 SNRPD3 MAGOHB BIRC6 WWOX ATP6V1G2 STXBP5 ABCA1 TP63 KIF15 CERS2 SERP2 GGA1 DDX17 METAP2 TAOK1 NME1 CS WDR83OS RPLP1 PSMA4 EIF3M CFAP298 LRRC27 ATP5PO CACTIN DUSP14 RPL32 SDCBP DDR2 RNF123 RPLP2 TIPE1 KCNH7 STK38L DSCAM DNAAF4 MAP3K12 GPD1 FTH1 HEATR4 KIF3A SEC61B SCAPER ATP10A SLC25A24 MYOF AFDN TBC1D31 DYNC1H1 SUPT6H PI16 PKD1L2 UBB SYT11 YIF1B OFD1 ZMYND8 UNC13B STX16 STK3 NCAPD2 FKBP4 CAPRIN1 H4C1 TDRKH CALM2 GRAMD1A RMDN1 RBCK1 COL24A1 MNS1 FLOT1 GNG12 FZD5 CYB5R4 GRIA1 RPN1 NPEPPS MYCBP2 PNN RPL7 CFAP20 LZTFL1 MGAT1 DNAH5 SAP18 RPL6 TTN ZMYND11 SGSM1 SDSL CPAP POLH KIF17 DYNLT2B YTHDC1 MORN5 DNAJB13 NSF AQP4 CEP89 RBM18 TRAP1 ZC3H12C POGK RAC2 TOGARAM1 MORN1 DYNLL1 EIF3B CAV3 SMARCAD1 DAZAP1 DNAH2 NAV2 PPFIBP1 PPM1A L2HGDH HELZ2 CCDC124 ANKRD17 MYL12B PHKB TTLL8 ARPC5L CASP3 GOT2 EBF3 CBX3 FAM120B CTSD ATP6V1B2 CLK4 TRAF2 EPB41L2 HERPUD1 CUX1 CEP131 ADA AHR KPNA4 ST13 RAB11FIP3 PKD2 CEP95 MAP3K2 ARL16 BANF1 MRPS35 RPL5 TRA2B SGSM3 DNAL4 CHMP3 TIGD1 LTN1 ELMOD3 TMEM232 LIN7B GLRA3 IAH1 KHNYN MORC2 WBP2 IGFALS KIAA0513 CNOT4 CNTRL EXO1 TMPRSS2 GYG2 EIF1B TEKT2 ACAD9 PACRG RPN2 ENKUR DCP1A CEP43 SH3GLB1 GPX4 RPS15 CHMP5 VDAC1 RCC1 PCSK2 PPP4R3A HK2 FAT1 RNF34 PRXL2C SELENOF NME2 CCDC13 RILPL1 KIF3B SSR1 RUNDC3B H2AC20 CROCC ARIH2 SYT1 ATP5F1A UBE2V1 RAN TCHP EMC2 ALDH2 SUZ12 TMEM14C FLACC1 MPP2 CCT2 DDX23 TRPM2 SPEF1 TPR COQ5 PHB1 RSPH3 CAPN3 DHX58 PIWIL1 PLEKHM3 ATP6V0C AP2M1 INSR SORT1 FXR2 QDPR PGD MAPRE1 NCSTN EFCAB6 SPAG17 ZRANB1 CLTC KDM2B CFAP54 RAB6A DIP2C CPNE2 COL5A2 LEF1 LARP1B TIGD6 PPP2R2A DLG2 POLA1 CACNA2D2 RPL8 CLIP1 MAP4K5 LMF2 MAN2C1 PCDHB10 FYN ACSS2 CAP1 UBE2N ENPP6 PRDX2 XPA PCK2 OSBPL2 LOXHD1 PSMC5 CCNY ACTB MOV10L1 KCNMA1 RAB8A CHD6 ADH5 PSMD14 PRKAR1B DYNC1I1 CDC14A NDUFB9 UNG RCN1 GLIPR1L1 ZRANB2 PLAA TENT4A PURA TMED10 OLA1 HSPA8 CCNL1 CDV3 DYNLRB2 PRKDC ETF1 IQUB CADPS RBM8A COASY SUPT5H COL11A2 NARS1 DDX46 AP1G1 SCAP DYSF DUSP6 PLK1 SYNGR1 PPP1CA SRP72 KIF1B TXN NDUFAF3 GFPT2 SLC15A2 TIMCC PAK3 CNTNAP2 CORO1C ZDHHC2 CLINT1 SEC61G RTRAF SAMD8 PPP2CA SYP NDUFA8 SDHA RPL9 TEKT1 COA6 SRSF4 YWHAZ RNF31 TRIM9 AKAP17A TRHDE STIL SLC25A12 COPB2 UBE2G2 DNAJC7 TENT5C CNTN2 MCM6 CFAP43 RBSN TUSC3 TMED4 RPL3 ANKUB1 SAXO4 OPLAH ABCC8 SPINT3 ARL8B POLR2K EDF1 PRMT1 MIF POR CFAP77 ACSL4 NTMT1 ARHGAP8 AQR RRM1 JADE1 TM2D1 FABP3 CCDC93 UGCG NUDC STXBP1 GNAS HSF1 CLSTN2 ABCC1 ARMC6 CHAT PPFIA2 NKX2-4 FKBP8 NEMF CDC37 VPS4A COPS6 CCDC57 HSP90B1 ACSL3 SLC38A11 PARP2 ACVR1 HADHA CA13 CFAP53 GRK3 STK4 RASSF1 DENND5B INPP5A PAFAH1B1 EIF4A3 CFAP57 TMBIM1 PRPF38B HSD17B10 GRIK3 NUDCD1 RBX1 MROH1 KIF26A ST7 FMR1 AK9 DYNC2H1 SRPRA CATIP GLG1 B4GALT3 PDCD11 PSMD3 FAM135A SRRT IFT81 TMEM129 CFAP100 MRPS9 RPL35A CD9 PRKAR2A ATP2B3 EIF5A RPL28 PTP4A3 SAXO1 CEP162 VPS13C SLC12A9 USP2 FKBP1B VPS35 MIEN1 SRP68 PNKP RPL13 ATP8A1 SEPTIN7 WDR49 CNGA3 FANK1 PSMB4 SLC30A6 MORN3 CCDC191 YWHAE ATP10B ADARB2 DPP3 MTHFD1 ZNF333 UBE2D3 RPS23 DDX4 OMA1 MAP3K3 CPOX WDR46 ASL VPS29 LMO1 GALNT1 MAN2A1 DST EEF1B2 TPRG1 NCOA5 DBNL BBS2 SARNP SLC20A1 EXOC2 PIM1 BBS1 EPB41 CLTA HPCAL1 TRPA1 POLR2B ERLIN2 ABCE1 TEP1 DCTN1 RRS1 FARS2 GPC6 SLC12A5 CD63 RPL36 EIF3I PAK1 GAR1 GGT1 JAG1 GCC2 LRRC56 ODAD4 CDC50A PPIG APAF1 SF3B6 CEP135 MTSS2 CELSR1 CLSTN1 PHF7 BUD31 MAEA GNG7 EPRS1 NPR1 HYPK NEK8 MAPK10 CYC1 GFM1 TM9SF4 SLC30A9 DISP1 USP6NL WDR81 PRPF6 RBM4 COL4A1 RPL30 KDELR2 COPS2 RAD54L2 ALDH3B1 GLUD1 KCNAB2 DYNC2I1 INTS6L UPF1 GPANK1 FAM151B SPCS2 HTR1A DHX8 PDCD4 PRKCSH CCDC146 CAPSL CLIC4 NUP50 SSR2 SF3A1 EDC4 VCP ACE CNNM2 SYT14 PLSCR1 DNALI1 DDX1 RPL17 TRIP12 NUDT18 SNRPD2 SF3A3 SOD2 CHORDC1 XBP1 MEIS2 IPMK FMNL2 AP3B2 CFAP52 ATP6V0B RPL31 RYR2 DGKQ SETD2 STOM MAPK15 MYO1E PTK7 LSM14A PTPDC1 WDFY3 AGL PI4KA FTSJ3 UBA52 RBBP5 SYMPK RPS28 DOC2B CFL1 CEP78 PKN2 THOC2 SOX2 PTPRN2 AP1M1 TRIO SEC31A NDRG1 RECQL PDHB ANK3 POLG LZIC ADSL HDAC2 RALA PRDX5 DRC4 ZFAND5 C2orf81 MNAT1 RYK HNRNPL GOT1 CLCA4 B3GLCT UQCRFS1 LUC7L UBE2M KRTCAP2 RSBN1L GRIN3A TBC1D13 PRXL2B RPUSD2 KDM6A RPS2 IMPA1 EIF3A GHITM SEL1L3 DRC10 SYN2 CAMSAP1 HTT AP3D1 CHL1 TRAF4 RACK1 TAF1 RAD23A KIFAP3 MIB1 CFAP107 TXNDC9 CHRNA4 FLOT2 DYM MAP3K4 GTF2B PABPC4 TTC38 EGR1 DCDC2 RPS14 DTYMK NCAPH COPS3 NRBP2 SF1 LYPLA1 ANKRD44 ZSWIM2 SVOP CASD1 MCM5 FAM227B DLD CCAR1 MYEF2 PSENEN NDUFA9 TOP2A TXNDC17 ERC1 PICK1 RPS16 CCDC81 SFSWAP SPG7 OGT TSGA10 FHIP1A NF1 APBA1 IFT80 CD109 ACADVL XRCC5 SAR1A STIM1 SRGAP3 ALG1 MTA3 PYGM ASPSCR1 ZBED8 IPO7 ILKAP ZGPAT DMD LIN9 FBXW11 AFG3L2 SRPK3 CFAP221 CREBBP LRRCC1 CLXN AHCY LONP1 ATP6V1E1 MT-ND5 LRBA BCAT1 TBC1D30 CD151 NICN1 DNAH6 MRAS RPL13A SNW1 SMARCA4 TMPRSS9 DNAH10 USP14 SCAMP1 HSBP1 MDH1 GLIPR1 TNIK SLC4A10 VPS28 MAPK7 GPCPD1 MYO7A UFC1 SMARCC2 LTA4H DDX39B COX4I2 TPM3 GCC1 DDX5 METTL3 TRAF6 PCCB VPS45 TECR MAPK11 TRAF5 SYAP1 CLPX CDK16 SMC4 ARHGAP15 TMEM258 HSPA9 RUVBL2 GRPEL1 TOMM70 ADAM23 PGK1 LETM1 FAF1 MICOS10 APEH CLK2 C22orf23 SLC40A1 SPTBN1 CHERP HPRT1 CUL1 UNC5B KMT5A CYFIP2 DNM1 MFN1 NRXN1 CHRNA9 CHD2 RBM22 FBF1 ANK2 UBAC1 LRRFIP2 AARS1 WAPL BAK1 ATP5MC2 DOCK9 OXA1L NME8 CCNT2 CBFB ZNFX1 DNAH3 NSA2 AGPAT4 HMCN1 RPS3A ATP6V0D1 HELZ VBP1 PSD3 SEPTIN11 INO80 PARVB SLC60A1 PRP4K CHD9 AK7 MRPL12 ARF5 FAM32A MYL9 RSPH1 GK PLXNA1 UBL5 SSR3 BRF1 ACTR3 ERBB4 RPL11 MAP3K5 KIAA0319 PTBP1 RUNDC1 MCAT ACTR2 UBL3 CFAP91 EXOSC7 MPDZ VWA3B ELOVL3 CTR9 SPMIP5 INPP5F TMEM67 HEXB CNKSR3 CNOT7 DNAJC25 SCGN CTTN NUP205 CEP290 LMNA NFIX COTL1 PA2G4 EIF3D DESI2 ARPC2 TOMM20 CC2D2A TEKT3 LIMS1 VMP1 DRC11 IMPDH1 RAP1B SEC13 CFAP251 EIF4H SAXO2 CNBP ANAPC4 RMND1 TEX9 MADD ASNSD1 METTL14 FBXO16 FKBP2 AMPD2 SEL1L ENY2 CFAP126 XPR1 UPF3B GTF2A2 RPL37A CKAP5 PRPF38A RPS12 CPSF3 CC2D1A WDR86 HPGDS COX5A VAPA HNRNPF RPS21 DNAJC11 FKBP15 SFI1 SART3 DZANK1 AP2A2 KARS1 CAMSAP2 CYLD ARFGEF2 DNAJC3 PKM SF3B5 SRPRB PELI2 DIRAS2 MAPKBP1 CASZ1 CAV1 GDI1 CHMP2A RARS1 GABARAP CALML3 HIP1 NAA20 RAB28 DCC EPPIN P4HB RIIAD1 COG5 LIN54 DNAJC1 CDC5L MRPS5 DAXX NUCLEOLIN RIBC2 EIF4E1B RSRC2 CALR GAPDH RPL26 RABGAP1L TUFM C1QTNF3 EGFLAM CREB3L1 CLUH DNA2 LARP1 TRAF3 TOP1 MSI1 CYB5D1 SDHC AK2 APP SIN3A PDIA3 XRN2 RIMS2 DDX3X ALKBH3 TRAPPC10 TUBA1C SLC2A3 LSM1 CERK SPCS3 HSPE1 IFT74 PSMD13 SLC38A10 MEIG1 MAP2K1 HSP90AA1 CHD4 LRRC47 GCLM GLIPR2 HNRNPDL HUWE1 SEPHS1 PHACTR4 GNA13 NEDD8 ERH CLPTM1 KDM5D RPL27A HM13 DYNLT1 NUDCD3 NEO1 NIPSNAP1 SUGP1 TUBB4B FOXJ2 PKNOX2 KMT2C YTHDF2 SARAF YIPF3 RPL21 STPG4 BSG CANX SMARCA5 WDR35 STXBP2 DICER1 NIPBL PDIA5 CSDE1 KIF1A XRN1 ZC2HC1A EMC10 AGO1 PRPF19
